Paper: PMC11379615
Gene lists read by software from the paper's tables and supplementary files (Rummagene). Names were converted to human gene symbols, whatever the organism studied; row order is not kept.

Column: main.nxml-Table_5-node2
Genes (5): SSR1, CKAP4, PXK, RPL15, IGFBP3

Column: main.nxml-Table_6-Transcription_factor
Genes (15): HDAC1, GTF2B, E2F1, GLIS1, BRD2, ATF1, BHLHE40, CREB1, TEAD4, FOXA2, BRD4, EP300, FOXA1, GRHL2, SPI1

Column: main.nxml-Table_6-Transcription_factor_1
Genes (15): SRF, TFAP2A, MYC, MAX, HIF1A, KLF1, ZBTB7A, YY1, MAZ, STAT1, MXI1, POLR2A, SPI1, TFAP2C, MNT

Column: mmc1.docx-0-GLRGs
Genes (442): PDIA4, MMP9, PTGES2, IRS2, RORA, PRKAR2A, ELK1, EIF3A, PSMA4, SIPA1L1, AAMP, ADCY9, BTG3, GLUD1, DPP3, FOXO3, G6PD, KLF2, ERBB4, TOMM22, GNG7, MITF, LASP1, PGM2L1, CDCA5, MVD, TMED2, SIGMAR1, DBI, PRKDC, LDHB, UBP1, BAP1, RSL1D1, POLDIP3, SLC16A6, DAXX, PDK2, STXBP1, DAZAP1, SLC16A3, KRAS, HTATIP2, PPP6C, DAPK1, CD63, METTL3, BAIAP2L1, MAP1LC3B, TLR2, ARG2, UPF1, EIF5A, PDGFRB, TYMP, OXCT1, STAT2, TFCP2, ZYX, NSF, SFMBT2, KHDRBS1, TSLP, PLXNA4, RET, CRYM, ACOT9, IPO4, YME1L1, PGD, HAS2, SSR3, YWHAE, HIPK2, GPM6A, CTNNB1, GPX4, AKR1B1, ZFX, RFC1, UBE2T, CRIP2, IGF2BP2, WSB1, CAMKK2, TEAD3, COASY, ADCY4, APOE, ALG3, KANK1, AASDHPPT, HMGB1, USP14, SRPRB, BLVRB, ASNS, HMGB2, ETFB, SSR4, TNNI3, MYH10, PEX26, ADNP, DDX17, RPL5, CISD1, VEGFC, DNM2, ODC1, VPS26A, HLA-C, NUDT11, PSMD2, OLA1, USP48, ACO2, FLCN, PYY, STK35, UGDH, RNF7, HNRNPD, NOX4, RPL15, CD276, CD274, DDX50, STAT1, GNAS, WWP1, LTF, PGP, NOS3, VPS35, MMP1, GPS1, RPL22, TUBA1B, PTPRS, HADH, COX4I2, THOP1, NDUFA13, USP46, LDHAL6B, FDFT1, E2F3, PPM1F, RBM3, HDAC2, INPP1, COXFA4, BMP6, MUC1, MRPS34, GLRX, S100A10, GNPDA1, ACMSD, SQLE, SOX2, PXK, COX10, CIRBP, IFIT3, GTPBP4, RBM10, PRKD1, GAS1, CSNK2A2, SLC25A27, ALDH3A2, TUG1, AMOT, TUBA4A, PELI1, RPL14, NPY, UGT8, STIL, EED, DDB1, PDS5A, ADAR, TOP1MT, HADHA, PYGL, IMPDH2, WASF1, GPC4, NR1D2, TOMM20, CRTAC1, MAP2K2, KCNJ5, GALE, GLA, JUN, GSR, NCOR1, CLIC1, INSR, FAH, NEFM, VCAM1, HK1, AIFM1, CCT3, IGF2BP1, C4BPA, SIRT5, AXIN2, RBBP4, ISOC2, LUC7L2, GSTZ1, PGM2, RHEB, RDX, ALAS2, MAP3K5, CA3, CCT5, VWF, ANPEP, TRIM59, ZNF185, OCIAD1, ACE2, SERPINA1, BCKDHA, GNG11, RBP3, RFX1, PIM3, CCDC86, S100A2, GSTO2, SLC29A2, PFN2, CXCL12, GOLPH3, OGDH, NRP1, ACTB, TWIST1, RAB33B, TPM3, AHSA1, USO1, ITGAM, ALDH1B1, SELP, CANX, CA8, PPIA, SETD3, CPNE2, GNS, TF, ADAM17, MTHFD1L, TET3, FDXR, KLF4, SLC45A2, DUT, CNBP, RPN1, ZBTB1, CDKN3, IRF4, RPN2, RELB, PRKACA, PDPR, PLCG1, IRX3, MAGED1, QDPR, GPD2, DBNL, FGFR1, IDO1, CALCA, PXDN, HSPA5, RCOR3, CALR, MARCKS, TUBA1A, NTRK1, EPHA3, SIRT1, EZR, HMGCR, GNG5, HMOX2, CCT2, ADM, AKR1C3, PRKCZ, LETM1, ARF3, HAGH, RMND5A, REST, NUP54, KLF8, TNFRSF1A, MAP1A, CKB, IRAK1, GCKR, GSTK1, P4HA1, DDX56, PNN, PES1, ACTC1, MRPL12, ACAT1, TIAM1, CANT1, IGFBP3, GNPDA2, MICA, LGALS3, SNW1, UTP14A, ZBTB10, SP3, ASPH, POMC, CDK10, TUBA1C, SLC4A1, PPP2CB, MUSK, PSMD1, RBM22, CDIPT, KLF9, PER2, PMM1, TNFSF11, ENG, HRAS, FBXL3, THRA, FTL, CDK9, DERA, EIF4A2, PPIH, UQCRQ, NR1I3, COQ7, STK25, STUB1, CDC42, PFKL, NQO1, IRF1, UBE3A, ADCY3, TRAF6, PNPLA2, EDEM3, PIK3R4, RB1, TSKU, PAICS, ATP6AP2, EIF3D, COPB1, CDK7, PTPN1, ERLIN2, RPL13, TXNDC11, MT1G, SFN, GATA6, CPSF6, GTPBP3, IGFBP1, MMP13, ATAD2, FAM162A, WEE1, DUSP16, USP4, ERH, SNAP23, RASSF1, DCXR, CKAP4, BRD4, SOX4, HDGF, CDC5L, CCND1, HOXA1, PSMB5, SSR1, ACSL1, CTH, OTUB1, SPTBN1, CYB5R3, TKT, ADRB2, ISCU, STK11, CTSD, IL13, LTA4H, ABCC1, CSF1, TGFB2, SEC13, CNP, UGP2, SLC25A33, TP53I11, PRLR, PGK1, GPR35, YWHAB, HYOU1, EPHA2, TNFAIP8, SYNCRIP, PDIA6, NDUFAB1, GREM1, RFC4, TUFM, SH3PXD2A, RORC

Column: mmc1.docx-0-GLRGs_1
Genes (433): SNRPC, PPP1R9B, PPARA, ZNF479, MED13, PDZK1IP1, BIRC5, WDR77, HSPB2, WTAP, SLC2A3, NCLN, USP22, FABP1, NFE2L1, GAPDHS, ASL, PECAM1, SLC5A3, HNF4A, FNDC3B, MIF4GD, YY1, TRPM2, SLC37A1, ZNF410, WBP2NL, SRC, SLC16A9, FOS, FLT1, TNFRSF9, ITPR2, MYH2, PRDX6, PA2G4, CYCS, TRIM14, NUP160, PIWIL1, DCN, GLCE, SPTLC1, PARG, LRPPRC, GTF3C5, MMP3, PPP1CB, SEC11A, LBR, BIRC2, ACADM, MPST, MNS1, STAT5B, ZFR, SLC2A1, PPP2R5D, UBE2V2, CDKN1B, RBBP7, MTDH, ACLY, MAP2K1, DCD, PSMC3, NR5A1, ZBTB20, CCT4, PRPF19, MCM7, ATF3, SLC2A12, DRD2, CAMK4, NTRK2, PFKFB1, GGH, GSN, ABCB1, GUSB, EDARADD, ATXN3, ADCY10, JUND, TRPV2, EWSR1, SERPINB2, DNAJC8, COXFA4L2, BECN1, KEAP1, RIOK1, THOC1, ANKRD28, RPL3, SDCBP, GJA1, RPL10, BAG2, ATP6V0C, TAPBP, DIAPH3, TRAF3, MYEOV, ETFDH, FCGR2B, PTEN, ATP8B1, FGFR4, CD36, PPP1R12A, TRIM27, ANP32E, ACTR3, TINF2, ACKR5, KCNJ11, MRPL28, HAVCR2, NCCRP1, PPARD, DEK, PABPC1L, KBTBD3, TRIM35, PPT1, ATF6, NUP85, PLOD2, FLI1, LEMD3, NR2F2, SEC16A, SNRPD1, CCT8, PPP4R1, HHIP, AMPD3, TNFAIP3, TBX15, DGKQ, OAS3, S100B, IRS1, RUNX3, SLC39A14, SLC8A1, EIF2AK4, YPEL5, BAMBI, TFAP2A, CCL5, CDK5, CDKAL1, MYOF, TCF7L1, MFF, SLCO2A1, CFL1, HMGB3, ROCK1, BDH2, ATP6V1E1, NDUFA1, DNMT1, IL15, ALB, LIF, PNPLA6, EEF1A1, SOX13, RPL38, FOXP1, LPL, NDUFS4, DDX6, MAOB, PHKA2, AGTRAP, RACGAP1, CALU, ENO3, KYNU, ANK2, PSME3, AQP3, CBR1, IDH3B, FBL, HSD17B10, IPO7, TRIM47, MAP3K4, NDUFB10, PTTG1, KHSRP, YWHAH, THRAP3, HDAC4, MFAP1, GSDMD, TCP1, PRPF31, FTH1, SENP3, MUL1, SDHC, CLDN1, BCAR1, CETP, PROM1, ADH1B, GOT1, GGCX, POF1B, MTA1, ATN1, OTUB2, ADIPOR1, CFH, UNC13C, DLK2, RBMX, UBE2I, PHGDH, SLC2A4, CBX5, BIN1, ERLIN1, RRBP1, TREM2, PCSK1, ISG15, FOXM1, NUP155, TXNRD2, PARP2, NR3C1, HARS2, YES1, KSR2, ABCB5, BRD9, CCT6A, IFIT1, HPRT1, PARP1, PPP2R1B, RDH11, CARD14, TYMS, DNAJC10, DYSF, DBH, SPARCL1, NF2, PIP5K1C, RARRES1, PPP2R3A, PANX1, FARSB, RIPK3, FUBP3, SLC25A11, RAB10, ALKBH5, PPP1CA, TMBIM6, ME2, GNB3, DPYSL4, NEU1, RAE1, SERPINH1, PTX3, EML4, CAMK2B, BPI, PRKCE, KPNA1, ATG2B, RPL11, RYR1, KLF5, RNF20, RTN4, GDF11, MFN2, PDCD6IP, INHBA, RRM1, C12orf57, LCN2, TAT, SMYD2, GLUL, FCER1A, HOXC8, ACTL6A, NET1, NPM1, ARG1, GPR65, FN1, EIF4A3, CFLAR, SLC2A6, TBC1D5, SREBF2, BCL2L11, NCOA1, DARS2, HSD17B12, SLTM, FSD1, SSBP1, BARX2, CDC25A, SALL4, UBR4, EIF3I, NECAB3, DPM1, NCAM1, HNRNPM, PGK2, TRIM24, NPAS3, DHX9, LIFR, ADCY6, NQO2, SLC16A2, CRABP2, AKT1S1, NEFH, HOMER3, RPS27A, MIP, LAP3, ANAPC4, SMARCD3, GCGR, ZDHHC9, GNB1, SPAG4, RBM25, ADIPOQ, RUNX2, NODAL, STIP1, ELP3, TNFRSF10A, GDA, PHKG1, PAK1, MAP4, AXL, PRPS2, SLC25A19, RUVBL1, RRAD, SMYD3, KRT9, CHLSN, AP1G1, TFRC, GSTP1, SPHK1, POLDIP2, PTPRK, MYCN, ADPGK, SNRPA, FABP4, LAMB3, COX4I1, GYG1, IL22, VIM, ANAPC5, TACC3, HSD11B1, DHX36, NAP1L4, ME1, DKK2, CYB5A, DSC3, NUDT10, GSS, CBY1, ASAH1, PDX1, ACTN3, HSP90B1, ATP1A1, TUBB, SPSB2, TRIM37, SLC25A10, KAT2B, KAT2A, ATG12, ABHD5, MLEC, HDAC9, HSP90AB1, TP73, TNC, BDNF, ULK2, DDX46, ALDH9A1, LPIN1, SCRN1, IL10, HLF, SMARCA4, SUB1, EEF2, CPEB4, DST, AIF1L, PLD1, MSN, RPL28, TXNIP, IFT25, AHR, IPO8, MYBBP1A

Column: mmc1.docx-0-GLRGs_2
Genes (439): APP, TP53INP1, PSMB4, DHX33, BMP15, CYP11A1, FLII, ABL1, FGD5, CAPRIN1, PLG, PML, PIM1, RANGAP1, GALT, MYH4, IL3, FZD3, OXA1L, PTGR1, SLC14A1, NDUFV1, G6PC2, POSTN, MYO1A, FAS, OGG1, XPO1, RANBP10, PIP, DHX15, ENTPD5, USP44, FAP, IQGAP1, ARMC8, TOM1L2, LMO7, PIM2, U2AF2, HNRNPC, BZW2, PFKFB2, CPT1C, CD69, ITCH, CYFIP1, LPAR2, RIN1, CTSK, LDB3, MAP3K2, HSPG2, ANXA2, PCBP3, PRPS1, PIK3C2A, BRCA1, ETFA, CAND2, TXN, MGAT5, CCNG1, PTN, TP63, APRT, MED1, CSDE1, CASP7, BANF1, NRBF2, NKX2-1, SLC9A1, SACK1F, RHO, CTCF, SYT5, GRPR, GNG12, CAPZA2, MR1, ICMT, COMMD1, STC1, CHAT, ARRB1, WDR26, PRMT6, EEA1, PSAP, ANXA10, PLA2G7, SND1, FGF23, VHL, TUBB6, HTT, SLC12A2, ABCC8, RPL8, ARF1, ING4, PRDX4, GPR4, TRPV1, TP53BP2, GEMIN4, SLC25A3, TRAF2, ISLR, SOCS2, PEF1, PSMC5, AGPAT2, RFC2, TPT1, ACP1, ID2, FOXP3, NF1, PSMD7, SCAMP3, DVL2, PRKAR2B, CKM, ANXA5, ELAVL1, L1CAM, ARHGAP25, PRODH, SLC25A5, RAF1, CCT7, WNT5A, SLC25A4, SYN3, CBX2, NEK1, CLOCK, SLC13A5, DBN1, ZNF132, CYTL1, USF2, MCL1, REEP5, IL1A, SCFD1, BBC3, CDC20, SKP2, ZEB1, EDN1, RRAGD, LDHC, TLK1, CAPG, TPM2, PID1, CD28, THOC5, ESRRB, SAMHD1, BPGM, WAS, TGM2, USP21, BCS1L, IGFBP7, CAT, ATP2B1, MRPL13, QSOX1, MYO1C, FCHO2, IL32, ROCK2, FHL2, SLC45A4, PRNP, GTF2I, LDHAL6A, FKBP1A, PKP3, EIF3L, SIRPA, PRKD3, PKN1, MAPK14, RPS3, SUCLG1, OASL, LEP, PLK4, DDX3X, MGST3, SP110, PRPF40A, TMEM33, PCBP1, IDH1, HSPA12A, TBC1D15, NUP153, RUNX1T1, UBE4B, DHX16, MLLT3, PAXIP1, ZBTB2, NDUFS2, MKI67, ACBD3, RAPGEF2, PIK3R1, TRAP1, MDH1, EHD1, SDS, COPS5, TOR1AIP1, SNCA, PRKCI, KLF10, NUDT1, ISOC1, FANCA, ADORA1, SEC23IP, NCOA3, CLN3, NDRG1, SUMO1, CEBPD, DPPA4, CD46, PALMD, GNAI3, NGB, IRF3, DIS3, PSAT1, HSPA4L, SEC61G, NRK, SERPINB7, PFKFB3, UNC45A, ITGB2, MARK4, SLC6A8, ALDH3A1, APOA5, CLK1, TLR3, LIPE, SETD1A, NPPA, HSD17B4, MGA, XPC, RPS11, IGF1, CD38, PTBP1, ONECUT1, CDKN1A, PRKAA1, S100A8, MT2A, NFKBIA, HMGA1, NDUFAF1, HMG20A, DLX2, ADD2, CTCFL, RNF8, PGR, PFN1, XDH, CFTR, ADAM12, ULK1, PTPN14, DHRS2, HDAC1, DFFA, USP39, DHDDS, MPRIP, TPI1, BSG, APOBEC3A, ATP6V0A4, FGF2, SEC61A1, APAF1, NUDT5, TRIP11, GTPBP1, ALDH7A1, DLX6, CRTC1, ZBTB35, SENP7, ALDH18A1, GDI1, KNDC1, MAGI3, RAP2B, AK2, EPB41L1, AFG3L2, MLX, SENP2, HGF, HADHB, VEGFA, PHB2, NXNL1, NAMPT, ADORA2A, ESRRG, PHF20L1, BDH1, NUFIP2, LONP1, MYB, ABCF2, NOLC1, SLC16A14, XAB2, SH3GLB1, RNF13, CRY2, PTPN3, CTNNA1, VDAC3, FAM111B, TREH, HDAC8, UACA, SPTAN1, DNAJA1, PDCD4, RAPGEF4, CKMT2, VASP, NDRG2, POLE, SPARC, CHI3L1, C5orf15, CASP9, UBC, PARK7, GLS2, COL4A5, SIK2, NPC1, AGER, PLK1, STAG2, MGAT2, PKP2, CCND2, INPP4B, CA12, HLA-A, DPY30, MRPL40, DNMT3A, LOX, GAPDH, NRF1, KRT19, SLC1A5, CPT2, ADAM2, VCP, STAT3, FOXC2, COPB2, DCTN4, PRKCD, KCNN4, SLC4A4, ZFC3H1, KIF15, MSH6, IAPP, MTCH2, SBSN, AATF, SLC28A2, SLIT2, RHOT2, THBS1, NKX2-5, NME4, CDKN2A, PIK3CG, LRRC40, ZC3HAV1, AAAS, ACTG1, PKMYT1, VAT1, SLC16A10, CXCR4, UNG, TNRC6B, CIAPIN1, CTSB, SLC38A1, MAPK8, ALDH2, LIMA1, PRPF4, UGT1A6, KPNB1, KAT5, PON1, RAI14, KCTD2, TMPO, LIG1, RNASE3, GANAB, USF1, PKN2, PRKCA, GYS1, HERC5, KRIT1, NEK9, FBXW7, ALDH1A3

Column: mmc1.docx-0-GLRGs_3
Genes (430): CLTC, CYP7A1, ERCC6, S100A9, CASP8AP2, HDAC3, NFKB2, GRINA, CSF1R, ACRBP, SLC5A8, LPCAT3, ETS1, TGM3, AURKA, RPA2, APBA3, RNH1, CUL2, PFAS, SLC25A31, LMNB1, NUP88, RHAG, NRBP1, NR2F1, EIF3B, FKBP5, KISS1, LHX9, HSPH1, FLT3, AKT3, HUWE1, RHOD, MMS19, TOE1, CASP8, PIK3C3, SNCB, USP11, TFAP2B, SLC25A17, IFT88, RELA, NUP107, PIK3CB, AGL, NONO, FLG2, TKTL1, VIL1, PRDX1, STYK1, USP6NL, ALDOC, RAB38, H6PD, SMAD3, VAPB, YWHAG, MAPK3, EPSTI1, SPRY2, PIK3CA, ING5, POR, FARSA, ATG7, F2RL1, P2RX7, FADD, LAMP2, MAP1LC3A, ATXN1, UQCRC2, SMG5, POM121L2, TUBA4B, ADK, FCN1, OSBPL2, FTO, ATP2A3, SLC13A2, RNF123, MPDZ, BCL2L1, UBE2N, SOD2, HMCN1, TJP1, HSDL1, CREBBP, CAD, ADCY7, UCP3, TPP2, ZNF232, TNPO1, TIMP1, HSPA14, TSC2, GABBR1, NLRX1, MAEL, INS, CNN3, AK1, JAGN1, RHOA, SEMA7A, GABRA1, SEC63, DLAT, FH, TG, C1QTNF1, GNG3, SUPT16H, PRRX1, REN, UBA52, AGK, TLR4, HOXA3, SMAD4, RAC1, UBXN7, DDAH1, VAPA, CSNK2A1, HNRNPA2B1, HNRNPUL1, USP28, RUFY3, FBXO31, ARL15, KDR, MICB, LIN28B, DDX24, SMARCA5, GNAI1, DNAH2, SHH, FABP3, ZNF211, TSG101, KHK, HK2, AKR1B10, NTS, CEBPA, G6PC3, PEX6, F5, SMAD5, IL7, TRIM21, POLK, VARS2, STOML2, SDHD, SEC23A, SERBP1, BTRC, XBP1, ARL8B, MMP14, EP300, FOXA1, RAB14, RNF31, PLXNB3, NUP43, MTNAP1, VTN, SLC22A16, RCC2, VCAN, ABCE1, ACADVL, DIO3, VCL, HNRNPL, AR, KRT7, PSMD9, PCBD1, TYR, UMPS, EFHD2, ATOH8, SNX9, CDCA3, C1QBP, FOXO1, PAX5, ADAD1, TNKS2, TPR, ADRA1A, LGALS3BP, WDR76, CTBP1, RAD21, SLC37A4, NEFL, MRPL42, SMURF1, FMR1, GLS, SIRT6, OVOL2, CYBA, SHMT2, PDLIM7, CREB1, PPP1CC, TMPRSS11B, NCOR2, PPFIBP1, GNG13, EIF6, MAPK7, OPA1, ZSCAN4, TRA2A, PPP2CA, GCK, PRDM14, ATP6V0E2, P4HTM, NAPG, SCARB2, SIM2, GHRL, OGT, FKBP8, E2F2, DUSP9, FIS1, INF2, ARL5B, CDH2, MTO1, PKP1, ATIC, SNX2, USP15, AQP1, NRG1, IRF5, NR1H3, TRIP13, CYLD, TCF19, LAMC1, MCAM, ME3, SLC7A8, ZNF350, YWHAZ, CNPY2, NR0B2, GALK1, POLG, ITGA4, PCMT1, SPI1, PDIA3, LIPC, SF3A3, LPIN3, SLC16A11, BAIAP2, HIF1AN, TARDBP, BPTF, EZH2, PAK2, CDK6, SQSTM1, NFAT5, RBM28, PSMD14, SUZ12, SETD7, NAGK, SFPQ, SLC17A5, PSMD6, WBP11, APC2, TRAF3IP3, LRP6, KHDRBS3, EMD, NR1I2, LMNA, SP1, GPIHBP1, GMNN, FOXO4, PRKAG2, LEFTY2, COX5A, TRIM63, LGALS9, STT3A, ADAM10, COQ9, DISC1, ETHE1, NDN, UTRN, COPG2, NOC2L, IL6, ACTN4, HSPA6, SMPD1, JOSD2, LPAR1, NR4A1, FCAR, ERBB3, NUDT4, DNAJA2, BAX, PDK1, CUL3, MPI, NEK3, GIT1, ACSF3, FBP2, GFAP, SOD1, TNFSF13B, EGFR, SCN1A, SNAI1, CTNNBIP1, ACSL3, RAB7A, UCP2, ALDOB, MMP12, SLC1A3, MXI1, TERF2IP, NOS2, RNF146, GTSE1, NAT1, JUP, SVIL, CDKN1C, ARF4, ITGB7, RANBP9, VAMP2, MEST, GPD1, MT1M, GNG8, SF3A1, NPEPPS, PSMD10, DYNC1H1, PBRM1, MOG, ECM1, USP8, SNRNP70, INSL5, FBXO22, SAGE1, BAZ1B, NEDD4L, USP10, RPL13A, MYC, PGM1, TCF7L2, SLC7A5, GNPAT, TRPC5, SLC9A3, DDB2, PPARG, AMOTL2, CUEDC2, ARNT, UCHL1, IPO9, COX6C, MSTN, GUCA2B, CENPF, IVNS1ABP, SOX8, RICTOR, COPA, PLOD1, PDSS2, SCD, GOT2, DLD, EPO, USP7, DBT, PLCE1, PELP1, NUP62, PTPN23, DYRK3, TEAD4, NGF, MBD1, APEX1, TUBGCP3, STC2, NUP188, SLC11A2, TBKBP1, GART, FARP1

Column: mmc1.docx-0-GLRGs_4
Genes (438): ITGB4, MUC16, ALDOA, PDK4, HMGA2, ENO2, BCDIN3D, FASN, ABCC3, NAP1L1, IL17A, NOS1, GFPT1, BRAF, NUMA1, THRB, MET, SOX10, MACC1, PDPK1, GFPT2, P4HA2, UBE2O, TSPO, PTPRZ1, PADI1, MYO1G, NDUFS3, RAPGEF3, CDK2, PRKAB1, KIF2A, IGF2BP3, GPT, C5orf24, NDUFA5, USP47, MAPK1, ESRRA, MLXIP, LENG8, NMU, NRIP1, DNAJA3, HNRNPA3, PPP5C, NCBP2, UBAC1, TPX2, TFE3, CCL20, GUCY2C, CPT1A, RCAN1, BCL2L2, ATP1A3, N4BP3, RALBP1, DECR1, TMOD3, DYNC1LI1, GPR162, PPBP, FOXN3, TKTL2, SLC16A7, HNRNPH3, LSM4, CBX7, TUBB2A, GYPB, DENND4C, SLC25A29, PCK1, CTSH, TERT, MBNL1, CDKN2B, SKP1, SLC24A3, ECT2, SMTNL1, RAB5A, AXIN1, DHRS13, POU2F1, U2AF1, KRT2, AGRP, CAP1, UBE3C, PRKACG, CBFA2T3, RPLP2, NUP210, NCBP1, ADORA2B, RARA, IER3, SLC2A5, SETD5, ALDH1A1, IDH3G, GNAI2, KCNJ4, CPSF3, CEP55, TXNRD1, ECD, PSPH, CTSA, ARF6, SLC2A9, MAEA, GAD1, RBP4, E2F1, NUP98, SEMG2, IFNG, LSR, TCN2, PRG2, VPS33A, ZFP36, EGF, FBP1, PGAM5, YTHDF1, SKI, SOX9, CAV1, PADI3, ARL1, MB, CTLA4, CYBB, PCBP2, WDR1, FSTL1, HNF1A, LATS1, DNMT3B, NUP35, CD34, SLC29A1, UBA2, NCOA5, HK3, RHOG, RMND5B, WWTR1, ACIN1, PTK6, DNASE1L1, ARHGDIA, VIP, MARK2, MAPK10, RALA, RHBDD2, DPYSL2, AHNAK, PSEN1, HMMR, PKLR, ARHGAP1, PINK1, SLC30A8, FNDC5, ACSS2, HIVEP2, CORO1C, GK, FUT7, RETN, GLI1, P2RY2, EIF5A2, JAK1, LRCH3, ESR1, SLMAP, FOXP2, MPO, ITIH3, MFN1, XPOT, PDHX, SLC16A8, PLAUR, SIGLEC7, SLC5A12, ZNF224, CBL, CBX3, GNRH2, PFKM, TAGLN2, TUBG2, TAF12, DSTN, ANGPTL2, IDH3A, HNRNPR, PFKP, PJA2, MAX, FGF9, BCLAF1, TSC1, SFXN4, EHHADH, EAF2, CCNG2, DIRAS3, HSD11B2, WWOX, SENP1, DDX28, CBR3, ERG, FSCN1, GNG4, ARHGEF7, GDI2, MAP3K9, MTHFD2, ATM, NOL10, GIPC1, SNRPD2, POU1F1, JAK2, GRHL2, TPM4, SMC3, CCDC88A, AURKB, CCL18, MDM2, WNT2, PSMA3, CRYAB, SRP72, PIAS3, SERPINE1, MYL6B, MKKS, MSH2, GRP, ATP2A1, HNRNPK, MAPT, NR1H4, DPF2, NKX6-1, PRKAR1A, RBM4, SMURF2, SSB, USP29, BOLA3, CAMK2D, TGFB1, IFIT5, PBX3, MAP2K7, CREM, CXCL5, PYCR1, TBC1D8, MYH9, CORO2A, MYH11, ABCD1, PPAT, PLA2G2A, DSC1, GSK3B, KIAA1614, IREB2, RPS6KB1, TP53BP1, SLC27A3, ZNF143, SMAD9, TRIM66, UGCG, ERN1, S100A4, SIX4, PPARGC1A, BCAT1, EMG1, PTS, JUNB, SNRPB, PDCD10, MCCC2, PTPN6, LMCD1, UBE2C, FOXK2, DCUN1D1, SIRT4, CA10, SLC13A3, PMPCA, PNPLA3, HKDC1, G3BP1, TRIM23, CLIP3, NFE2L2, RPL27A, TMF1, KRT1, B3GALT5, NUP133, KNG1, RAB2A, TPM1, ADCY1, SEC22B, AKT1, ANXA1, ITGAX, TTBK2, NCOA2, PNKP, UXT, SHC1, PPP1R8, MAP3K14, NOTCH1, TRIM26, CAMK1D, NRGN, DDX5, ANGPTL4, OTX1, TP53, CD47, TYRO3, KIF14, LIN7C, DNAH8, PTK2, NOX1, XRCC1, CCND3, FLVCR2, DDOST, RBPJ, TEAD2, HIF1A, NR1H2, NDUFA8, ACE, THRSP, SAFB, TRIM32, HCRT, GNL2, P4HB, KRT10, HMOX1, TWF2, DICER1, PYGM, C3, ARCN1, LRRCC1, XYLB, PTGS2, PRDX2, NDUFB9, LBX1, SLC16A4, RANBP2, PRKCG, GSTM3, FOXD1, USP25, TIMM44, COMT, SF3B3, DUS3L, PDE3A, KRT17, RBP1, DKK3, BAG3, POU2F2, SLC38A2, SERPINA12, AMFR, SEC23B, PRPF8, TBK1, PEX14, YAP1, KLK10, GNB4, EPB41, EIF2AK3, SCYL2, BBS10, PC, PER1, PDHA2, GAA, GPHN, ANXA6, HELLS, CLDN6, TTF2, ALK, PODXL2, ZBTB7A, NUP205, CYC1, RIPK1, TRIM28, CD4, HSPA9, SMARCA2, MAPK9, USP5, RPS6KA3, HDAC11, LATS2, PKD2, NUMB, GNG2, SMO, DYRK1A

Column: mmc1.docx-0-GLRGs_5
Genes (435): CA2, NFATC1, CST6, TMEM207, NPAS2, USP13, SLC25A12, SIRT7, SIRT3, RPIA, UQCRC1, BLOC1S3, SIX1, ADCY2, NUP37, PPP2R2B, MBOAT7, CXCL14, LDLR, HNRNPF, HNF1B, KLK6, RPL23, SEH1L, BMPR2, TFAM, ARID1A, RAB20, DUSP6, ATP2A2, ILF3, PDHA1, FHL5, HSP90AA1, RGL4, MORC2, ATP1A2, TEX264, RPS6, RAP2C, PPP2R1A, PDP2, PRL, CEBPB, NFKB1, APOD, IL33, IMMT, JMJD1C, KLF12, LMAN2, FAF2, ACACB, IGF1R, UBE3B, CASP3, SACK1A, FOXE1, AGTR1, PPP1R13L, SNRPF, RPE, TTLL12, AMOTL1, PPP1R3A, ALX4, SDHB, CD163, UBA1, LUC7L, ABCF3, LGALS1, USP37, MST1R, OSBPL3, DNAJB1, LHPP, CISD2, NT5E, SIRT2, ARAF, UCP1, HSPA4, LGMN, RPL36, CUL4B, PCK2, ADA, IL9, LEMD2, IRF6, PCNA, NUP50, CDH1, CSNK1A1, POLR2B, NACC1, PPM1B, PDK3, WWP2, PHIP, SLC25A1, PGAM2, HVCN1, PABPC4, BCL2, EIF2B5, PPRC1, EPS8L2, CD37, CHMP2B, STX1A, SLC2A2, TIMM13, PVALB, PDCD1, ENO1, PDCD6, SLC25A22, SCARB1, STS, PARP14, BNIP3L, EGLN1, AKR1A1, TNKS, SNAI2, DSG1, SPEG, SSRP1, NUP214, TUBB3, EREG, DERL3, DDR1, EPHB6, TGFBI, SLC25A20, DNAJC7, USP53, MLYCD, SFRP4, ADSL, CYGB, SURF4, PAG1, BHLHE40, PITPNA, ASS1, HSPA8, NDUFS1, MINPP1, GPNMB, NR5A2, ZFP91, FOXC1, KL, APC, KRT73, ACSS1, SV2B, ROBO1, MLH1, SUCLG2, BUB1B, SF3B1, NEK2, TEAD1, RCOR1, CD44, GNRHR, HMGCS2, PGRMC1, NEDD4, TRPM7, ACTN1, YTHDF2, DAO, GPX3, STAT5A, SPTLC2, HMG20B, ZNF587, RILPL2, MLXIPL, DRD3, PPP1R1B, HEATR1, TFF1, WWC3, TLR8, TRIM31, PRKG1, EEF2K, SERPINB5, HIRIP3, PYCR2, NPTX2, FOXA2, UBA6, BAD, NFIX, PRMT5, AKT2, NUCLEOLIN, SLC27A4, XRCC5, EIF4EBP1, MYBL2, APOC1, SEMG1, USP9X, DNM1L, XRN2, USP24, BACH1, C5AR1, HAT1, PTP4A2, GLUD2, HNRNPUL2, IFI27, CALCB, DEPDC1, SMG1, ARIH2, SETD2, CALCOCO1, FOXJ1, SAE1, HNRNPA1, UHRF2, TK1, RECQL4, CA9, KIT, NUP93, GPX2, LARP4, HOXC13, HPR, HSPA1L, CDCA8, CHUK, ABCG2, TRIM11, WRN, IL1B, NDUFA10, GNB2, UBR5, MATR3, ANKRD22, SLC17A1, APOA1, LMNB2, RPAP2, PSMC2, PGRMC2, EPAS1, EIF4E, GBE1, TET2, GNA15, ACACA, CARM1, GPC3, IDH2, FBXO11, ORMDL3, IL4, CXCL1, ACADL, CENPA, FBXO17, P2RX4, RUFY1, STK38, YTHDF3, DUSP19, CALCR, IKBKB, NACA, FCER1G, BCR, PDLIM5, SPHK2, HSF1, GCG, TUBA8, SEC24D, GLP1R, FER, RSAD2, KIF3A, MBP, PLA2G6, ATR, CCR7, GLDC, ABI1, CIDEC, SLC16A1, LRRC23, FXR1, SLC5A1, FBXW11, SEMA5A, CTSZ, EIF2S2, ACTA2, SOAT2, PYGB, HSPA2, CDC25C, RUVBL2, SLPI, CACYBP, SELENBP1, ADRA2A, LPAR3, PRKACB, CASP1, LRRK2, PAPPA, PICALM, PRKAA2, BNIP3, SPAG1, CDH3, PRMT2, DHCR24, CAND1, ESR2, TEX10, SHMT1, AQP7, ERBB2, PSME4, AK3, DLC1, TNFSF10, ATP6V0A1, SLC37A2, PIN1, FUS, PSMA5, SERPINA3, EIF3E, FAM120A, ADIPOR2, CSTF1, SLC25A13, IFIH1, CHKA, ATP6V1B2, CD226, ATF1, MFAP2, IL4I1, NLRP3, FGF21, FUBP1, SREBF1, MDH2, EGLN3, HTN3, SPP1, IFIT2, FBXO7, UCHL3, TMED10, CDK4, TRIM46, ATXN10, IL7R, GAMT, IMPA2, DYRK1B, CSK, GNL3, MKLN1, GLO1, ISL1, UBAP2L, IQGAP2, LPA, SUCLA2, CPVL, CNTNAP4, TRIP6, SLC25A6, PPARGC1B, SRPK1, NOC3L, PLA1A, NNT, IL23A, CRP, ELK4, MBTPS1, FOXK1, IPO5, PRKCSH, ZIC5, PMAIP1, PLA2G4C, FZR1, SFXN1, SYVN1, PDZD11, OXR1, PDHB, ADRB3, TNFRSF10B, TNF, VGF, ACO1, TAGLN, RPL30, MTAP, TSR1, PFKFB4, PRDX5, NSUN2, GAB1, CTNNBL1, GPT2, ACADSB, MZF1, B2M, ASPN, CBS, SCO2, RUNX1
